Source: Rummagene, which extracts columns of genes from supplementary tables. Genes are given as human symbols even where the study used another organism, and not in the table's order.

Genes (11): APOE, BCL3, CBLC, CEACAM16, CLPTM1, DNM2, EXOC3L2, MARK4, NECTIN2, PVR, TOMM40
Column: Data_Sheet_2.xlsx-Table_S3-Unnamed_20
Caption: Click here for additional data file

Genes (26): ABI2, APOE, BCL3, BIN1, CBLC, CEACAM16, CLPTM1, CR1, DAB2IP, DNM2, EXOC3L2, FCHO1, HBEGF, HDAC9, IL6R, ING1, LDLR, LPA, MARK4, NECTIN2, NTM, PHACTR1, PVR, SNRPD2, SPI1, TOMM40
Column: Data_Sheet_2.xlsx-Table_S3-Unnamed_9721
Caption: Click here for additional data file

Genes (75): ABI2, ACAD10, AGBL2, APOC1, APOE, ATXN2, BCAM, BCL3, BIN1, BRAP, C19orf38, C1QTNF4, CARM1, CARS2, CBLC, CELF1, CLPTM1, CR1, CYP20A1, DAB2IP, DMPK, DMWD, DNM2, ERCC2, FBXO46, FCHO1, FNBP4, FOXA3, HBEGF, HDAC9, HECTD4, ICA1L, IGSF23, IL6R, ILF3, ING1, LDLR, LPA, MAP1S, MARK4, MS4A2, MS4A4A, MS4A4E, MS4A6A, MTCH2, MYBPC3, NAA25, NBEAL1, NDUFS3, NECTIN2, NTM, NUP160, PHACTR1, PLG, PSMC3, QPCTL, RAPSN, RSPH6A, SH2B3, SLC22A2, SLC22A3, SLC39A13, SLC44A2, SMARCA4, SNRPD2, SPI1, SYMPK, TIMM29, TMED1, TOMM40, TRAFD1, TWIST1, WDR12, YIPF2, ZC3HC1
Column: Data_Sheet_2.xlsx-Table_S4-Unnamed_10
Caption: Click here for additional data file

Genes (110): ACP2, ALDH2, APOC1, APOE, ATG4D, BCAM, BCL3, BIN1, C1QTNF4, CARF, CARM1, CARS2, CBLC, CDKN2A, CDKN2B, CEACAM19, CELF1, CR1, CR2, CSTPP1, CYSTM1, DDB2, DMPK, DMWD, DNMT1, ECSIT, ELAVL3, EXOC3L2, FAM117B, FAM180B, FBXO46, FCHO1, FOSB, HDAC9, HECTD4, ICA1L, IK, IL6R, ING1, KANK2, KBTBD4, KEAP1, LDLR, LPA, MAD2L1, MADD, MAP1S, MAPKAPK5, MS4A4A, MS4A6A, MTCH2, MYBPC3, MYOZ2, NAA25, NAXD, NBEAL1, NDUFA2, NDUFS3, NECTIN2, NKPD1, NR1H3, NTM, NUP160, NUP210L, PACSIN3, PCDHA10, PCDHA2, PCDHA3, PCDHA6, PCDHA7, PCDHA8, PCDHB15, PDE4A, PDE5A, PFDN1, PHACTR1, PIN1, PPP1R37, PSMC3, PTPMT1, PTPRJ, PVR, QPCTL, QTRT1, RAPSN, S1PR5, SIX5, SLC22A1, SLC22A3, SLC35A4, SLC39A13, SLC44A2, SMARCA4, SNRPD2, SRA1, SYMPK, TDRD10, TMED1, TMEM116, TMEM205, TWIST1, WDR12, WDR55, YIPF2, ZNF112, ZNF155, ZNF227, ZNF233, ZNF285, ZNF404
Column: Data_Sheet_2.xlsx-Table_S6-Unnamed_4
Caption: Click here for additional data file

Genes (142): ABI2, ACAD10, ACP2, AGBL2, ALDH2, APOC1, APOE, ATG4D, ATXN2, BCAM, BCL3, BIN1, BRAP, C19orf38, C1QTNF4, CARF, CARM1, CARS2, CBLC, CDKN2A, CDKN2B, CEACAM16, CEACAM19, CELF1, CKM, CLPTM1, CR1, CR2, CSTPP1, CYP20A1, CYSTM1, DAB2IP, DDB2, DMPK, DMWD, DNM2, DNMT1, ECSIT, ELAVL3, ERCC2, EXOC3L2, FAM117B, FAM180B, FBXO46, FCHO1, FNBP4, FOSB, FOXA3, GIPR, HBEGF, HDAC9, HECTD4, ICA1L, IGSF23, IK, IL6R, ILF3, ING1, KANK2, KBTBD4, KEAP1, KLC3, LDLR, LPA, MAD2L1, MADD, MAP1S, MAPKAPK5, MARK4, MS4A2, MS4A4A, MS4A4E, MS4A6A, MTCH2, MYBPC3, MYOZ2, NAA25, NAXD, NBEAL1, NDUFA2, NDUFS3, NECTIN2, NKPD1, NR1H3, NTM, NUP160, NUP210L, PACSIN3, PCDHA10, PCDHA2, PCDHA3, PCDHA6, PCDHA7, PCDHA8, PCDHB15, PDE4A, PDE5A, PFDN1, PHACTR1, PIN1, PLG, PPP1R37, PSMC3, PTPMT1, PTPRJ, PVR, QPCTL, QTRT1, RAPSN, RSPH6A, S1PR5, SH2B3, SIX5, SLC22A1, SLC22A2, SLC22A3, SLC35A4, SLC39A13, SLC44A2, SMARCA4, SNRPD2, SPI1, SRA1, SYMPK, TDRD10, TIMM29, TMED1, TMEM116, TMEM205, TOMM40, TRAFD1, TWIST1, WDR12, WDR55, YIPF2, ZC3HC1, ZNF112, ZNF155, ZNF227, ZNF233, ZNF285, ZNF404
Column: Data_Sheet_2.xlsx-Table_S7-Table_S7_Mapped_genes_by_ASSET_SNPs_using_two_gene_mapping_methods_positional_and_eQTL
Caption: Click here for additional data file

Genes (230): ABCA7, ABCG5, ABCG8, ABI2, ACOXL, ACSM2A, ACSS2, ADAMTS13, AGBL2, AGPAT4, AGT, AKT3, ALDH1A2, ALPK3, AMT, ANK2, AP3B2, APBB1IP, APEH, APOC1, APOE, ARHGAP42, ARL15, ATP10D, ATP8B4, ATPAF2, AUTS2, BCAM, BCL3, BIN1, BMPR1B, BNIP3L, BRAP, BSN, BTBD9, C19orf38, CARF, CARM1, CARS2, CBLC, CCDC40, CDC25A, CDK6, CDKN2B, CEACAM16, CELF1, CFAP298-TCP10L, CFDP1, CKM, CLEC1A, CLPTM1, CNTN5, COL6A5, CORO6, CR1, CRACD, CXCL12, DAB2IP, DAG1, DMPK, DMWD, DNM2, DRC3, DYDC2, DYRK3, DZANK1, EDEM2, EML2, ENTREP2, EPHA6, ERCC1, FBXO46, FERMT2, FGD4, FGD6, FIP1L1, FNBP4, FNDC3B, FOXA3, FOXO3, GID4, GIPR, GPC6, GPR4, GPX1, GRXCR1, HBP1, HDAC9, HECTD4, HIVEP3, HNF1A, HNRNPUL1, IDH2, IGSF23, IL1RAP, IL6R, ILF3, ING1, INPP5D, INPP5K, INVS, IQCK, IQGAP2, ITGA7, KALRN, KCNK5, KCTD16, KREMEN1, LACTB2, LDLR, LIPA, LMO7, LPA, LRP1B, LRRC8D, MAPKAPK2, MARK4, MAT1A, MCC, MED22, MEF2C, MEIOSIN, MFSD2A, MLLT3, MMP26, MRAS, MSH3, MTCH2, MYBPC3, MYH7B, MYO16, NAA25, NDUFAF6, NDUFS3, NECTIN2, NICN1, NPEPPS, NPFFR1, NR2C1, NRXN3, NTM, NTN1, NUP160, OPA3, OXNAD1, PDE1C, PDE4D, PHACTR1, PHACTR3, PLCG2, PLG, PLPP3, PLXND1, PPP1R9A, PRKCE, PRXL2A, PSMC3, PTPMT1, PTPN11, PVR, QPCTL, RANBP17, RAPSN, RASGRF1, RCL1, RFTN1, RHOA, RNF114, RNF6, RPTOR, RSPH6A, SCARB1, SCIMP, SDK2, SGCD, SIAH1, SIX5, SLC22A2, SLC22A3, SLC39A13, SMARCA4, SMOX, SNRPD2, SNX29, SPI1, SQOR, SREBF1, STAG1, STKLD1, STUM, STX11, SURF4, SWAP70, SYMPK, SYT9, TAFA5, TBC1D1, TBKBP1, TC2N, TCP10L, TCTA, TENM4, TICAM2, TMCO1, TMED1, TMED7-TICAM2, TMEM37, TMTC1, TOM1L2, TOMM40, TSPAN14, TSPEAR, TWSG1, UBASH3B, UNC13C, UNC45B, USP53, VASP, VPS35L, WDR12, WDR7, WWOX, XIRP2, XKR9, YTHDC2, ZC3HC1, ZHX3, ZNF3, ZNF680, ZNF827
Column: Data_Sheet_2.xlsx-Table_S9-Table_S9_MAGMA_gene-based_analysis_of_the_ASSET_results_Genome_wide_significance_was_defined_at_P_0_05_1117_4_476e-5
Caption: Click here for additional data file

Genes (229): ABCA7, ABCG5, ABCG8, ABI2, ACOXL, ACSM2A, ACSS2, ADAMTS13, AGBL2, AGPAT4, AGT, AKT3, ALDH1A2, ALPK3, AMT, ANK2, AP3B2, APBB1IP, APEH, APOC1, APOE, ARHGAP42, ARL15, ATP10D, ATP8B4, ATPAF2, AUTS2, BCAM, BCL3, BIN1, BMPR1B, BNIP3L, BRAP, BSN, BTBD9, C19orf38, CARF, CARM1, CARS2, CBLC, CCDC40, CDC25A, CDK6, CDKN2B, CEACAM16, CELF1, CFDP1, CKM, CLEC1A, CLPTM1, CNTN5, COL6A5, CORO6, CR1, CRACD, CXCL12, DAB2IP, DAG1, DMPK, DMWD, DNM2, DRC3, DYDC2, DYRK3, DZANK1, EDEM2, EML2, ENTREP2, EPHA6, ERCC1, EXOC3L2, FBXO46, FERMT2, FGD4, FGD6, FIP1L1, FNBP4, FNDC3B, FOXA3, FOXO3, GID4, GIPR, GPC6, GPR4, GPX1, GRXCR1, HBP1, HDAC9, HECTD4, HIVEP3, HNF1A, HNRNPUL1, IDH2, IGSF23, IL1RAP, IL6R, ILF3, ING1, INPP5D, INPP5K, INVS, IQCK, IQGAP2, ITGA7, KALRN, KCNK5, KCTD16, KREMEN1, LACTB2, LDLR, LIPA, LMO7, LPA, LRP1B, LRRC8D, MAPKAPK2, MARK4, MAT1A, MCC, MED22, MEF2C, MFSD2A, MLLT3, MMP26, MRAS, MSH3, MTCH2, MYBPC3, MYH7B, MYO16, NAA25, NDUFAF6, NDUFS3, NECTIN2, NICN1, NPEPPS, NPFFR1, NR2C1, NRXN3, NTM, NTN1, NUP160, OPA3, OXNAD1, PDE1C, PDE4D, PHACTR1, PHACTR3, PLCG2, PLG, PLPP3, PLXND1, PPP1R9A, PRKCE, PRXL2A, PSMC3, PTPMT1, PTPN11, PVR, QPCTL, RANBP17, RAPSN, RASGRF1, RCL1, RFTN1, RHOA, RNF114, RNF6, RPTOR, RSPH6A, SCARB1, SCIMP, SDK2, SGCD, SIAH1, SIX5, SLC22A2, SLC22A3, SLC39A13, SMARCA4, SMOX, SNRPD2, SNX29, SPI1, SQOR, SREBF1, STAG1, STKLD1, STUM, STX11, SURF4, SWAP70, SYMPK, SYT9, TAFA5, TBC1D1, TBKBP1, TC2N, TCP10L, TCTA, TENM4, TICAM2, TMCO1, TMED1, TMED7-TICAM2, TMEM37, TMTC1, TOM1L2, TOMM40, TSPAN14, TSPEAR, TWSG1, UBASH3B, UNC13C, UNC45B, USP53, VASP, VPS35L, WDR12, WDR7, WWOX, XIRP2, XKR9, YTHDC2, ZC3HC1, ZHX3, ZNF3, ZNF680, ZNF827
Column: Data_Sheet_2.xlsx-Table_S9-Unnamed_8
Caption: Click here for additional data file

Paper: PMC9859055
